Source: Rummagene, which extracts columns of genes from supplementary tables. Genes are given as human symbols even where the study used another organism, and not in the table's order.

Genes (601): AARS1, ABCB7, ABHD4, ABLIM1, ACSL4, ACSM3, ACSS2, ACTN1, ACTR2, ACVR1B, ACVR2A, ADAM17, ADAM8, ADGRE2, ADNP, ADSL, AGBL3, AGL, ALDH3B1, ALDH8A1, ALG13, ALG9, ALOX12, ALOX5AP, ANAPC4, AOC3, AP1S2, AP3S1, APEX2, API5, APIP, APOL3, AQP9, ARG1, ARHGAP26, ARID3A, ARSA, ASB7, ASF1B, ASGR1, ATF6, ATF7IP2, ATG9A, ATIC, ATP2C2, ATP6AP1, ATP6V1A, ATP6V1B2, ATP7B, ATP8B4, B4GALT6, BCL11A, BCL11B, BDH2, BFAR, BNIP3, BRCC3, BRWD1, BTBD3, BZW1, C19orf53, C1GALT1C1, C1QBP, C1orf54, C4BPA, C5AR1, CAP1, CASD1, CASP4, CCDC82, CCDC9, CCNG1, CCNH, CCR6, CD2AP, CD33, CD93, CD96, CDC73, CEACAM3, CEBPA, CEBPB, CEP192, CERK, CERT1, CETP, CFAP44, CFP, CHIC2, CHMP2A, CHST11, CKAP2, CLDN9, CLIC2, CNN2, COIL, COL9A3, COMMD3, COQ8B, COX7B, CPSF6, CR1, CRK, CRYZL1, CSE1L, CSF2RB, CTBP2, CTSA, CUZD1, CXCL16, CYCS, DACH1, DCLRE1C, DCTD, DDX3Y, DET1, DFFA, DGKE, DHX15, DHX34, DNAJA3, DNAJB14, DNAJB4, DNAJC15, DOCK5, DPEP3, DPM1, DPM2, DRG1, DSTN, DUSP3, EBAG9, EEA1, EEF1A1, EGLN1, EI24, ELAC1, ELF2, ELL, ELOVL4, ELOVL5, EMD, EPM2AIP1, ERLIN1, ETS1, EVI2A, EXT1, FAM120C, FANCF, FBLN5, FBXO22, FBXO7, FCAR, FCGBP, FCGR2A, FDX1, FGF13, FHOD1, FNDC3B, FOLR3, FPR1, FUZ, FXR2, FZD3, GABARAP, GAN, GAS7, GATA1, GBE1, GDF15, GDPD3, GEMIN4, GEMIN8, GJB3, GLA, GMFG, GPSM3, GRB2, GSPT1, GSR, GSTO1, GTF2H1, GTF3C2, GUCY2D, GUF1, HACD3, HACL2, HAL, HBQ1, HBS1L, HIPK3, HLA-DQA1, HLA-E, HP, HRH2, ICAM3, ID3, IDS, IFT74, IKZF5, IL1A, IL1B, IL1R2, IL32, IMPACT, INPP4B, INPP5F, INTS7, IRAK3, IRAK4, ITGB3BP, ITK, ITM2B, IVNS1ABP, JAG1, JARID2, JPT1, JUNB, KARS1, KCND1, KCNE5, KCNJ15, KCNQ1, KIAA0753, KIF3C, KLF8, KLHL26, KLRD1, LEF1, LEPROTL1, LILRA1, LILRA2, LIMD2, LIMK2, LITAF, LMBR1, LMO4, LPP, LY6G5C, MAD2L1, MAK, MAP1S, MAP2K6, MAP3K14, MAP3K2, MAP4K5, MAPK6, MAPKAPK2, MARF1, MBP, MBTPS2, MCTP1, MEFV, METTL8, MIF, MIF4GD, MLF1, MLX, MMP9, MRPL17, MRPL27, MRPL33, MRPL40, MRPL58, MRPS35, MTAP, MTHFD2L, MTMR3, MX2, MYL4, NAIP, NAP1L3, NAPG, NARS2, NAT1, NBR1, NCAPG, NCBP1, NCKAP1, NCOA6, NCR2, NDC80, NDFIP1, NDUFA6, NDUFAB1, NDUFB11, NEK6, NELL2, NFE2L3, NFYA, NIP7, NIPSNAP2, NKAPD1, NKG7, NLRX1, NME1, NOC3L, NOD2, NPEPL1, NR1H2, NR2C1, NSFL1C, NT5E, NUCB1, NUCB2, NUP107, NUP37, NXT2, OGFOD1, OGFRL1, ORM1, OSBPL2, OSGEPL1, OXSM, PAIP1, PALS1, PAPSS2, PARP8, PBLD, PBX2, PCID2, PCNA, PCSK1N, PDLIM7, PEX7, PGK1, PGM2, PGM5, PHC3, PHF10, PHF14, PHKA2, PICALM, PIGL, PIGP, PIK3C2B, PILRA, PITPNA, PLAA, PLCG1, PLEKHF2, PLXNA2, PMS1, POLB, POLD1, POLR3K, POP5, PPA1, PPM1B, PPP1CC, PPP1R12B, PPP3CB, PPT1, PRDX4, PRELID3B, PRF1, PRKACB, PRKAR1A, PRKRA, PRPF39, PRPF8, PRPS2, PRPSAP2, PRR14, PSEN1, PSIP1, PSMA7, PSMC6, PSMD10, PSMF1, PTEN, PTER, PTP4A2, PTPRCAP, PTPRJ, PTPRO, PTRH2, PUS7, PYCARD, QTMAN, RAB11FIP1, RAB5C, RALBP1, RASGRP3, RBCK1, RBM15, RBM26, RBM3, RBM4, RBMS1, RBMX2, RCN2, RECK, RECQL, REPIN1, RFXAP, RHOU, RING1, RLN1, RNASE4, RNASEH2B, RNASEL, RNF10, RNF122, RNF125, RNF13, RNF138, RNF6, RNF7, RNPEP, ROCK1, RP2, RPL19, RPL22, RPL26L1, RPL29, RPL3, RPL31, RPL32, RPL39, RPL6, RPS15A, RPS16, RPS21, RPS25, RPS27A, RPS5, RPS6KA1, RPS6KB1, RPS9, RTN2, RTN3, RWDD1, RXRA, SAT1, SBNO2, SCML1, SCML2, SCRN3, SDAD1, SDCBP, SEC11A, SEC14L1, SELP, SENP1, SENP2, SERINC3, SERPINB1, SETD6, SH3YL1, SIGLEC7, SIRT6, SKAP1, SKIC8, SLAMF1, SLC16A7, SLC23A2, SLC25A12, SLC25A39, SLC25A5, SLC26A6, SLC30A5, SLC38A2, SLC68A1, SLC8A1, SLC9A6, SLCO3A1, SLFN12, SLPI, SLU7, SMAD5, SMC6, SMYD2, SNRPA1, SNRPD1, SNRPD3, SNRPG, SNU13, SNX11, SNX5, SOCS3, SPAG1, SPAG9, SPG21, SPP1, SQOR, SRP68, SSR4, ST3GAL2, ST8SIA1, ST8SIA4, STAM2, STAT3, STAT5B, STEEP1, STRN4, STS, STX16, STX6, STX8, SUB1, SUCLA2, SUPT4H1, SUV39H2, SVIL, TACC1, TAF12, TAF1A, TAF5, TARDBP, TASP1, TBC1D15, TBC1D23, TBCA, TBL1XR1, TBXAS1, TCF7, TDG, TESK1, TESMIN, TFB2M, TFEC, TGFB1, THOC1, TLE5, TLR6, TLR8, TM2D3, TM6SF1, TMC6, TMEM109, TMEM140, TMEM165, TMEM185B, TMEM267, TMEM50B, TNFRSF12A, TNPO3, TOMM34, TOP2B, TOPORS, TPST1, TRAF2, TRAF3IP3, TREML2, TRIB2, TRIM44, TRIM52, TRIOBP, TRMT11, TRPV4, TSEN2, TSEN34, TUBA1A, TUBD1, TXK, UBAP2, UBE2D1, UBE2J2, UBE3A, UNC119, UPF3A, UPF3B, USP9Y, UTY, UXT, VAMP2, VASP, VCPIP1, VPREB3, VPS11, VPS36, WDR45, WWC3, WWP2, XKR8, YIPF1, YTHDC2, ZBTB33, ZMYM6, ZNF134, ZNF180, ZNF197, ZNF200, ZNF235, ZNF254, ZNF26, ZNF264, ZNF281, ZNF302, ZNF419, ZNF45, ZNF552, ZNF562, ZNF571, ZNF644, ZNF7, ZNF706, ZNF83, ZSCAN16, ZZEF1
Column: mmc1.xlsx-Sheet1-id

Genes (119): ACVR2A, ADRA1D, AGL, ALOX5AP, AOC3, AP2B1, ARG1, ARID4A, ATP8B4, B4GALT6, BTBD3, C1GALT1C1, C1orf54, CD274, CLIC2, COX7B, CRYBG2, CTNNAL1, DHX34, DNAJB4, DNAJC15, DPM1, EDA2R, EFHC2, EGR4, EVI2A, F8, FANCA, FCGR2A, FOXM1, FPR1, GMFG, GSTO1, GYPA, HBS1L, HMMR, HP, IL1R2, IMPACT, INPP5F, IRAK3, KCNJ15, KLF8, KRT31, LTF, LY96, MAD2L1, MAN1A1, MAOB, MAP2K6, MARCO, MCTP1, MLF1, MMP9, MOSPD1, MRPL33, MS4A4A, MS4A6A, NAIP, NAPG, NAT1, NCAPG, NDC80, NDUFA6, NEK6, NRF1, NUDT2, NXT2, OAS1, ORM1, PCLAF, PIGL, POLB, PRDX4, PSMC6, PSMD10, PTRH2, RECQL, RIGI, RNF138, RP2, RPL26L1, RPL31, RPL39, RPS15A, RWDD1, SAMSN1, SAT1, SEC11A, SEC24D, SERPINB1, SERPING1, SLC16A7, SLC22A17, SLC38A2, SLC8A1, SLCO4C1, SLPI, SLU7, SMC6, SNRPG, SPAG1, SPAST, SQOR, ST8SIA4, STAM2, SUB1, SUPT4H1, TAF1A, TBC1D15, TBC1D23, TBCA, TFEC, TMEM267, TPST1, TRMT11, TXN, ZBTB33, ZNF571
Column: mmc2.xlsx-Sheet1-id

Paper: PMC11365346
